Paper: PMC7247420
Source: Rummagene, which extracts columns of genes from supplementary tables. Genes are given as human symbols even where the study used another organism, and not in the table's order.

Column: medscimonit-26-e921855.nxml--Unnamed_0
Caption: We found that DNAJB1, ATG5, GABARAPL2, TBK1, VAMP7, and ITGB4 had significant prognostic value (**Table 2**)  A summary of prognostic genesDNAJB1ATG5GABARAPL2TBK1VAMP7ITGB4
Genes (11): CXCR4, EGFR, EIF4EBP1, GABARAP, ITGB4, MYC, PIK3C3, PINK1, PRKN, TM9SF1, WDR45

Column: medscimonit-26-e921855.nxml--Gene_symbol
Caption: We found that DNAJB1, ATG5, GABARAPL2, TBK1, VAMP7, and ITGB4 had significant prognostic value (**Table 2**)  A summary of prognostic genesDNAJB1ATG5GABARAPL2TBK1VAMP7ITGB4
Genes (6): ATG5, DNAJB1, GABARAPL2, ITGB4, TBK1, VAMP7

Column: medscimonit-26-e921855.nxml--Unnamed_2
Caption: We found that DNAJB1, ATG5, GABARAPL2, TBK1, VAMP7, and ITGB4 had significant prognostic value (**Table 2**)  A summary of prognostic genesDNAJB1ATG5GABARAPL2TBK1VAMP7ITGB4
Genes (13): ATG16L2, ATG4B, BAG1, CDKN2A, CFLAR, DIRAS3, EEF2, HSPB8, IFNG, IKBKE, IL24, NRG1, TMEM74

Column: medscimonit-26-e921855.nxml--Unnamed_3
Caption: We found that DNAJB1, ATG5, GABARAPL2, TBK1, VAMP7, and ITGB4 had significant prognostic value (**Table 2**)  A summary of prognostic genesDNAJB1ATG5GABARAPL2TBK1VAMP7ITGB4
Genes (12): BIRC5, CAPN10, CTSD, GRID1, HDAC6, HIF1A, IKBKB, ITGA6, ITPR1, MAP1LC3C, RAC1, SPNS1

Column: medscimonit-26-e921855.nxml--Unnamed_4
Caption: We found that DNAJB1, ATG5, GABARAPL2, TBK1, VAMP7, and ITGB4 had significant prognostic value (**Table 2**)  A summary of prognostic genesDNAJB1ATG5GABARAPL2TBK1VAMP7ITGB4
Genes (6): CANX, ERBB2, GABARAPL1, HSP90AB1, KIF5B, TP73
